Source: Rummagene, which extracts columns of genes from supplementary tables. Genes are given as human symbols even where the study used another organism, and not in the table's order.

Genes (88): ABCA3, ADGRF5, ADIRF, AKR1C1, AQP1, ASAH1, ATP5F1E, ATP5MC3, ATP5ME, ATP5MF, ATP5MG, ATP5PD, C16orf89, C3, C4BPA, CAT, CBX3, CCN1, CCT6A, CD74, CLDN18, COXFA4L3, CPM, CSTA, CTSH, CXCL17, CXCL2, CYB5A, DHCR24, DRAM1, ELOB, EPAS1, FOLR1, FOS, FOSB, GAPDH, H4C3, HLA-DPA1, HLA-DPB1, HLA-DRA, HLA-DRB1, HOPX, ICAM1, IGFBP3, KRT14, KRT17, KRT6A, LAMP3, LPCAT1, LY6D, MLPH, MT-ATP8, MT-ND4L, MUC1, NAPSA, NPC2, PABPC1, PERP, PIGR, PSMA7, RNASE1, RPL36A, RPS17, S100A2, S100A8, S100A9, S100P, SCD, SCGB3A2, SELENBP1, SELENOP, SELENOW, SEM1, SERPINA1, SFTA2, SFTPA1, SFTPA2, SFTPB, SFTPC, SFTPD, SLC34A2, SLC39A8, SLPI, SPRR1B, TMSB4X, TPT1, VIM, ZFP36
Column: Table_1.xlsx-Table_S1-Table_S1_The_DGEs_in_extremely_abnormality_in_the_metabolism_of_LUAD
Caption: were identified. There were 89 DEGs, including 29 up-regulated and 60 down-regulated genes ( **Table S1**)  Click here for additional data file

Paper: PMC9723329
